Paper: PMC8146864
Source: Rummagene, which extracts columns of genes from supplementary tables. Genes are given as human symbols even where the study used another organism, and not in the table's order.

Column: genes-12-00675.nxml--Causative_Gene
Caption: clinical phenotypes by reviewing medical records as well as ophthalmic characteristics, as described below (**Table 3**)  List of patients with unexpected genetic results causing inherited retinal diseases other than retinitis pigmentosaRS1CYP4V2ABCC6TGFBICHMWDR19VPS13B
Genes (7): ABCC6 CHM CYP4V2 RS1 TGFBI VPS13B WDR19
